Paper: PMC7203456
Source: Rummagene, which extracts columns of genes from supplementary tables. Genes are given as human symbols even where the study used another organism, and not in the table's order.

Column: mSphere.00232-20-st002.docx-0-Gene
Genes (18): ATP6V1G2, C4B, CLIC1, FKBPL, FLOT1, HLA-B, HLA-C, IER3, LTB, MDC1, MICA, MICB, PBX2, PPP1R10, PSORS1C1, PSORS1C2, SKIC2, ZBTB12
